Paper: PMC9837166 (part 4 of 4)
Gene lists read by software from the paper's tables and supplementary files (Rummagene). Names were converted to human gene symbols, whatever the organism studied; row order is not kept.

Column: 42003_2023_4415_MOESM11_ESM.xlsx-Supplementary_Data_9-Unnamed_2
Caption: Supplementary Data 9
Genes (653): ABHD17B, ABHD2, ABRAXAS2, ACO2, ACOT13, ACR, ACSF3, ACSS3, ADGRG2, ADGRL4, ADRA1A, AFG2A, AGBL4, AGR2, ALDH4A1, ALKBH3, ALKBH7, AMZ2, ANGEL2, ANKRD33B, ANKZF1, ANO9, API5, APLP2, APP, ARHGAP11A, ARHGAP22, ARHGEF11, ARHGEF3, ARL1, ARRDC3, ARSA, ASB8, ASIC2, ASIC4, ASPA, ASXL2, ATAT1, ATG12, ATG4D, ATG7, ATIC, ATP6V0B, ATXN2, ATXN7L3B, B3GALNT2, B3GNT5, B4GALT7, BATF, BCAS3, BCCIP, BDNF, BIRC5, BNIP2, BPGM, BRK1, BTAF1, C1QTNF5, C1QTNF9, CABP2, CACFD1, CACNG2, CACNG3, CALCR, CALY, CANT1, CAP2, CAPG, CAPN7, CASK, CASQ1, CAT, CATIP, CBLN4, CCDC180, CCDC27, CCDC87, CCDC90B, CCDC92, CCDC93, CCN6, CCNE2, CCR9, CD19, CD79B, CDC37, CDC42SE1, CDC42SE2, CDCA5, CDR2, CDRT4, CELF5, CENATAC, CEP135, CEP250, CETN3, CFAP46, CFAP54, CFTR, CGN, CHCHD6, CHERP, CHKB, CIMAP1B, CLCN6, CLEC2L, CLTRN, CLYBL, CNPY4, CNRIP1, CNTD1, COA5, COASY, COCH, COPA, COPB1, COXFA4, CPQ, CPSF2, CREB3L3, CRTC3, CRYAB, CXCL12, CYP2E1, CYP7A1, DAPP1, DAW1, DCAF1, DCTN1, DCX, DDB2, DDX27, DDX54, DES, DEUP1, DGKE, DHRS11, DHRS3, DHX57, DISP3, DKK4, DLD, DMTN, DNAI4, DNASE1L3, DNASE2B, DNPH1, DOC2B, DOLPP1, DPH2, DUSP2, DYNLRB1, EDA, EDIL3, EEF1E1, EEIG1, EFCAB12, EFEMP1, EFHB, EFHC1, EGFLAM, EIF4G2, ELOF1, ELP3, EMC3, EMC4, EMC9, ERCC2, ERP29, EXOC1, EXOSC1, F2, FAAP24, FAM107B, FAM161B, FAM50A, FANK1, FBXL7, FBXO11, FBXW4, FCHO2, FIP1L1, FKBP8, FLT3LG, FMN1, FMR1, FNBP4, FNDC4, FNDC5, FNTB, FOXP2, FRMD5, FRMD7, FZR1, GABBR1, GALNS, GALNT14, GATD1, GDAP2, GHRHR, GID8, GINS3, GMEB1, GNAT1, GNRHR, GOLGA1, GOLGA3, GPAA1, GPC3, GPCPD1, GPM6A, GPM6B, GPR107, GPR180, GRAMD2B, GRIN1, GSDMD, GSTM5, GSTZ1, GTF2F2, GTF2IRD2, GTF3C4, GTPBP2, HAAO, HAPLN1, HDAC6, HELZ2, HES1, HHIP, HID1, HLX, HMBOX1, HMGB2, HMGB3, HNRNPA2B1, HNRNPH3, HNRNPM, HOXB5, HPGDS, HPS3, HS3ST4, HS6ST2, HSF2BP, HTR1D, IDH2, IDS, IFI30, IFI35, IFT46, IGSF1, IL12RB2, IL13RA1, IL1RAP, IL21R, IL38, IL7R, ILF2, IMMT, IMPACT, INSIG2, INTS10, INVS, IPO11, ISG20L2, ITGBL1, KBTBD8, KCNJ6, KEL, KIRREL3, KLHDC4, KLHL29, KLK11, KREMEN2, LAMTOR1, LAMTOR3, LARS2, LAS1L, LHFPL4, LIMA1, LIMS1, LIX1L, LMO2, LMX1A, LONP1, LPAR3, LRRC14, LRRC15, LRRC34, LRRC47, LTB4R2, LYAR, LYL1, MAD2L2, MAL2, MAP2, MAP2K7, MAP3K20, MAP7, MAP7D2, MAPKAP1, MAPKAPK3, MASP1, MATCAP2, MATN3, MATN4, MCUB, MDP1, MEAK7, MED25, MED27, MEF2A, MEI1, MFSD2B, MKLN1, MKNK1, MOB3B, MOB3C, MORF4L2, MRPL3, MRPL40, MRPS18A, MTX3, MXRA7, MYLIP, MYO19, MYO6, NALF2, NCAPG2, NCAPH2, NDRG1, NDUFA12, NDUFS4, NDUFV2, NECAB1, NEIL3, NET1, NETO1, NFKBID, NFU1, NFYC, NGFR, NME9, NPAS3, NPEPL1, NPLOC4, NR1H4, NR2C2AP, NR5A1, NSMAF, NTAQ1, NUB1, NUBP2, NUDT21, NUFIP1, NUMB, NYAP1, NYNRIN, OLFML2B, OSTC, OSTF1, OTULIN, OVOL1, OXA1L, P2RX2, P2RX7, PABPN1L, PAIP2B, PALM3, PANK4, PARD3B, PARP3, PARP6, PAX4, PAX6, PC, PCYT1B, PDE4DIP, PDE5A, PDHB, PDIA2, PDLIM3, PEA15, PELP1, PGAP4, PHACTR3, PHEX, PI16, PIGH, PIGU, PIGV, PIMREG, PITPNC1, PITX2, PLBD2, PLCE1, PM20D1, PMCH, PNKP, POFUT1, POLDIP2, POLR2K, POLRMT, POU1F1, POU2F3, PP2D1, PPIF, PRAF2, PRKAB1, PRMT8, PROM1, PRPF3, PRPF39, PRRG2, PRRX1, PRSS53, PSMD7, PSME3, PSRC1, PTGDR, PTGDS, PTGR2, PTH1R, PWP2, PXDN, PYROXD1, RAB13, RAB27A, RAD54L, RAD9B, RAE1, RAI2, RAMP3, RANBP1, RAVER1, RB1CC1, RBM14, RCAN2, REM1, RFX4, RGL1, RGS3, RHOD, RIBC2, RIC8A, RILPL1, RIMS3, RIT1, RNF128, RNF146, RNF214, RNF25, RNF5, RPL32, RPRD2, RPS13, RPS15A, RPS18, RPS2, RPS7, RPSA, RRM2B, RRP9, RTF1, S100A13, SCAMP1, SCAMP5, SCN2B, SDF2, SDHA, SDHB, SDHD, SDSL, SEMA4C, SEPSECS, SERINC5, SERP1, SERPINC1, SESTD1, SETD5, SETDB1, SGSH, SH2B1, SH2B3, SH3RF2, SH3YL1, SHC1, SIGIRR, SKOR1, SLAMF7, SLC16A5, SLC16A7, SLC17A2, SLC17A5, SLC24A5, SLC25A18, SLC25A27, SLC25A29, SLC25A37, SLC25A44, SLC26A9, SLC2A8, SLC30A3, SLC35A5, SLC39A12, SLC39A5, SLC49A4, SLC6A1, SMAD6, SMU1, SNAI3, SNF8, SNPH, SNRK, SNRNP70, SNRPC, SNX29, SNX30, SOAT1, SPACA3, SPAG17, SPARC, SPART, SPP1, SPTLC1, SRSF6, ST6GAL1, STAM, STK11, STK40, STMN4, STOML3, STX1B, SUB1, SUN2, SUPT4H1, SWAP70, SWT1, SYN3, SZRD1, TAGLN, TBATA, TBC1D10B, TBC1D20, TBC1D21, TBCD, TBXA2R, TCF21, TCF3, TEKT3, TENT5A, TFAP2D, TFB2M, TFPT, THBD, THOC5, THRAP3, TIMM17B, TKFC, TLR9, TM2D2, TM9SF1, TMBIM6, TMCO4, TMEM120B, TMEM184B, TMEM196, TMEM234, TMEM40, TMEM50B, TMOD1, TMX3, TNFRSF10B, TNK1, TNNI1, TNNT2, TOMM20, TOX4, TPCN2, TPD52, TPI1, TPM2, TPP2, TPST2, TRABD, TRIM47, TRIM69, TRIM71, TSEN15, TSKU, TSSK3, TTC12, TTC9, TTLL5, TTLL7, TYW5, UBAP1, UBAP2, UBE2C, UBE2U, UBE3A, UBE3B, UBE4B, UBL3, UBXN11, UCHL1, UFSP2, UNC13D, UPB1, UQCC2, USP47, USP6NL, VBP1, VGLL4, VPS16, VPS25, VPS26C, VPS72, VTI1B, WARS1, WASF1, WDFY2, WDR48, WDR5, WDR93, WLS, WNT10A, WSCD2, WWOX, XBP1, XCR1, YAF2, ZBTB43, ZCCHC8, ZDHHC13, ZDHHC8, ZDHHC9, ZFAND5, ZFP64, ZNF148, ZNF316, ZNF317, ZNF324, ZNF341, ZNF362, ZNF384, ZNF462, ZNF516, ZNF597, ZNF668, ZNHIT1, ZSWIM8, ZW10, ZWILCH
